Paper: PMC10619671
Source: Rummagene, which extracts columns of genes from supplementary tables. Genes are given as human symbols even where the study used another organism, and not in the table's order.

Column: Datasheet2.xlsx-Sheet1-GeneName
Genes (2232): AAK1, AAMDC, AAMP, ABCB7, ABCD3, ABCF2, ABHD11, ABHD4, ABHD5, ACAA2, ACAD8, ACAD9, ACADSB, ACADVL, ACAP3, ACAT1, ACE2, ACKR3, ACO2, ACOT13, ACOT2, ACOT7, ACOT8, ACOT9, ACOX2, ACP1, ACP6, ACSL1, ACSS1, ACSS2, ACTA1, ACTA2, ACTC1, ACTN2, ACY1, ACYP2, ADA2, ADAM33, ADAM9, ADH5, ADI1, ADK, ADO, ADPRHL1, ADPRS, ADRB1, ADSL, ADSS1, AFDN, AFG3L2, AFMID, AGL, AHSA1, AIFM1, AIFM2, AIMP2, AIP, AK1, AK2, AK3, AKAP1, AKAP13, AKAP6, AKAP9, AKIP1, AKR1B1, AKR1C3, AKT1, AKT3, AKTIP, ALAS1, ALCAM, ALDH1B1, ALDH2, ALDH4A1, ALDH5A1, ALDOA, ALG2, ALG5, ALKBH3, ALPK2, ALS2, AMD1, ANAPC10, ANGPTL2, ANK1, ANK2, ANK3, ANKMY2, ANKRD17, ANKRD2, ANO8, ANTXR2, ANXA5, ANXA7, AOPEP, AP1S2, AP2M1, AP3S2, APBB1, APC, APEH, APH1B, APIP, APOA1, APOA4, APOBEC2, APOBEC3B, APOD, APOL2, APOM, APPL1, APPL2, ARF4, ARF6, ARG1, ARHGAP42, ARHGDIA, ARHGEF25, ARHGEF6, ARIH1, ARIH2, ARL2BP, ARL3, ARL8B, ARMC10, ARMCX1, ARMCX2, ARMCX3, ARMH3, ARNT, ARPC1A, ARPC2, ARPC5L, ART3, ART4, AS3MT, ASAH1, ASAH2, ASB11, ASB12, ASB5, ASB8, ASCC1, ASH2L, ASMTL, ASPH, ASS1, ASXL2, ATF2, ATF7IP2, ATG4A, ATG5, ATIC, ATOX1, ATP1B1, ATP23, ATP2A2, ATP2C1, ATP5F1A, ATP5F1B, ATP5F1C, ATP5F1D, ATP5F1E, ATP5IF1, ATP5MC1, ATP5MC2, ATP5MC3, ATP5ME, ATP5MF, ATP5MG, ATP5MJ, ATP5MK, ATP5PB, ATP5PD, ATP5PF, ATP5PO, ATP6V0D1, ATP6V0E1, ATP6V1A, ATP6V1B2, ATP6V1E1, ATP6V1F, ATP6V1G1, ATPAF1, ATPAF2, AUH, AZIN1, B2M, B3GALNT1, B3GALT2, B3GNT8, B9D1, BABAM2, BAG1, BAG2, BAG3, BAG6, BAMBI, BBOF1, BBX, BCAP29, BCAP31, BCAR1, BCKDHA, BCL2L13, BCO2, BDH2, BEST2, BEX1, BEX3, BHLHE40, BHMT2, BIVM, BKGD, BLMH, BLNK, BMPR1A, BNIP1, BNIP2, BPHL, BPIFB2, BRAP, BRD8, BRI3, BSG, BST2, BTBD1, BTBD2, BTF3, BZW1, BZW2, C18orf21, C19orf53, C1GALT1, C1GALT1C1, C1QA, C1QC, C1QTNF6, C6orf89, C7, C7orf25, C9orf40, CA14, CA6, CAB39, CACNB2, CACUL1, CADM1, CADPS, CALCOCO2, CALHM6, CALM2, CALU, CAMK2B, CAMK2D, CANX, CAP2, CAPRIN1, CAPZA2, CASQ2, CAST, CAV2, CAV3, CBX3, CBY1, CCDC47, CCDC7, CCDC90B, CCL24, CCNB1IP1, CCND2, CCNDBP1, CCNG1, CCNL2, CCNY, CCPG1, CCS, CCT4, CCT5, CCT7, CD14, CD248, CD2AP, CD36, CD52, CD55, CD58, CD59, CD63, CD74, CD80, CD81, CD99L2, CDC123, CDC37L1, CDC42, CDC73, CDCA2, CDH13, CDH24, CDIN1, CDIPT, CDK5, CDK5RAP3, CDKN2B, CDS2, CDV3, CDYL, CEBPB, CELF2, CENPH, CEP170B, CEP43, CERS2, CERS5, CETN2, CFAP298, CFAP68, CFHR5, CFL2, CFLAR, CHCHD2, CHCHD5, CHCHD7, CHEK2, CHMP4A, CHMP5, CHST5, CIAO1, CIAO2B, CIB1, CIPC, CIRBP, CKAP5, CKM, CKMT2, CKS1B, CKS2, CLCC1, CLEC2D, CLIC6, CLIP1, CLN5, CLPB, CLPP, CLPX, CLTC, CLYBL, CMAS, CMC2, CMPK1, CMYA5, CNBP, CNIH4, CNN1, CNOT11, CNOT7, CNOT8, CNR2, CNTNAP1, COA3, COA4, COBLL1, COG3, COG8, COL15A1, COL1A1, COL1A2, COL21A1, COL22A1, COL27A1, COL3A1, COL4A6, COL7A1, COMMD1, COMMD10, COMMD2, COMMD3, COMMD4, COMMD6, COMMD7, COPB1, COPB2, COPG2, COPS2, COPS3, COPS4, COPS5, COPS6, COPZ1, COQ2, COQ4, COQ6, COQ8A, COX16, COX4I1, COX5A, COX5B, COX6A2, COX6C, COX7A1, COX7B, COX7B2, COX8A, CPEB4, CPNE1, CPNE3, CPOX, CPSF2, CPSF4, CPT1B, CPT2, CPVL, CRADD, CREBL2, CREBZF, CREG1, CREM, CRIM1, CRIPT, CRYAB, CRYGS, CRYL1, CRYM, CRYZ, CRYZL1, CS, CSDC2, CSE1L, CSGALNACT1, CSNK1A1, CSNK1E, CSNK2A1, CSNK2A2, CSRP2, CSRP3, CSTB, CSTF1, CTDSPL2, CTNNA1, CTNNA3, CTNNAL1, CTNNBL1, CTSA, CTSL, CUEDC2, CUL2, CUL4A, CUTA, CUX1, CWF19L1, CXCL16, CYB5A, CYB5R1, CYBA, CYC1, CYCS, CYFIP2, CYP46A1, CYSTM1, DAAM1, DAAM2, DACT1, DAD1, DAG1, DAPK3, DBI, DBNDD2, DBT, DCAF11, DCBLD2, DCPH1, DCPS, DCTN3, DCTN6, DCTPP1, DCUN1D1, DDB1, DDO, DDOST, DDRGK1, DDX1, DDX18, DDX19B, DDX46, DDX47, DDX50, DECR1, DELE1, DENND2B, DENR, DERL2, DESI1, DET1, DGAT1, DGCR8, DGLUCY, DGUOK, DHDDS, DHFR, DHRS3, DHRS4, DHRS7, DHTKD1, DHX16, DHX29, DHX30, DHX33, DHX58, DIXDC1, DKK4, DLAT, DLD, DLEC1, DLST, DMD, DMKN, DMRT3, DNAH5, DNAJA1, DNAJA3, DNAJA4, DNAJB12, DNAJC1, DNAJC13, DNAJC19, DNAJC3, DNAL1, DNM2, DNTTIP1, DNTTIP2, DOLK, DORIP1, DPM2, DPP8, DRG1, DSG2, DST, DSTN, DTNBP1, DUSP11, DUSP12, DUSP22, DUSP3, DUT, DYNLL1, DYRK4, DYSF, EAPP, EBNA1BP2, ECH1, ECHDC1, ECHDC3, ECHS1, ECI2, ECM2, ECPAS, ECRG4, ECT2, EDF1, EEF1A2, EEF1E1, EEF2, EFR3B, EGF, EGLN3, EHMT2, EI24, EID1, EIF1, EIF1AY, EIF1B, EIF2AK4, EIF2B1, EIF2B2, EIF2B3, EIF2S1, EIF2S2, EIF3E, EIF3H, EIF3I, EIF3J, EIF3M, EIF4A1, EIF4A2, EIF4A3, EIF4B, EIF4EBP1, EIF4ENIF1, EIF5, ELAC2, ELF1, ELOB, ELOC, ELOVL5, ELP4, EMC1, EMC2, EMD, EMP2, ENO3, ENTPD7, EPB42, EPDR1, EPM2A, EPM2AIP1, EPS15, EPS15L1, ERCC1, ERLEC1, ERMP1, ERP29, ESD, ESS2, ETFA, ETFB, ETFDH, ETS2, ETV6, EXOC6B, EXOG, EZR, F12, F13B, F3, F8A1, FABP3, FABP5, FAM107A, FAM20B, FAM32A, FARP1, FARS2, FARSA, FAT3, FAXDC2, FBH1, FBXL17, FBXO21, FBXO22, FBXO25, FBXO32, FBXO5, FBXO6, FBXO9, FBXW11, FBXW5, FCER1G, FCN3, FDFT1, FECH, FEM1A, FEM1C, FEN1, FEZ1, FEZ2, FGD6, FGF1, FGF12, FGF14, FGF18, FGF23, FGF6, FH, FHL1, FIG4, FILIP1, FIS1, FITM2, FJX1, FKBP2, FLII, FLNA, FLNC, FNTA, FNTB, FOLR2, FOSL2, FOXN3, FRAS1, FRS2, FSTL3, FTH1, FUT9, FXN, FXR1, FXYD1, FYCO1, FYRD1, GABARAP, GABARAPL1, GABARAPL2, GABRA4, GADD45A, GALK2, GALNT10, GALNT17, GAMT, GAR1, GARNL3, GAS7, GATA6, GATB, GATD3, GBP2, GCLM, GCNT2, GDI2, GEM, GEMIN4, GEMIN5, GEMIN6, GET1, GET3, GFER, GFM1, GFPT1, GGA2, GGN, GHITM, GIGYF2, GJD4, GLE1, GLO1, GLOD4, GLRB, GLRX5, GLUD1, GMEB1, GMFG, GMNN, GMPPA, GNAL, GNAS, GNB5, GNG12, GNL2, GNPAT, GNPDA2, GOLGA4, GOLGB1, GOLPH3L, GON7, GOPC, GOT1, GOT2, GPI, GPKOW, GPNMB, GPR155, GPR22, GPR35, GPR50, GPS1, GPX1, GPX3, GRAMD2B, GRIK2, GRIK5, GRPEL1, GSDMB, GSDMC, GSK3B, GSN, GSPT1, GSR, GSTA4, GSTM1, GSTM3, GSTO1, GSTO2, GSTP1, GSTT1, GSTZ1, GTF2A1, GTF2A2, GTF2B, GTF2F2, GTF2H1, GTF3A, GZF1, H2AC16, H2AC18, H2AC6, H2AC8, H2AZ1, H2AZ2, H2BC11, H2BC21, H2BC5, H3-3A, H3C3, H4C8, HABP4, HACD1, HACL2, HADH, HADHA, HADHB, HAGH, HAND1, HARS2, HAT1, HAUS4, HAX1, HBA2, HBG1, HBP1, HBS1L, HDGF, HDLBP, HEBP2, HECA, HECTD1, HECW2, HELZ, HEXA, HEXB, HIBADH, HIBCH, HIF3A, HIGD1A, HIKESHI, HINT1, HINT2, HINT3, HK1, HK2, HLA-DPA1, HLA-DPB1, HLA-DRA, HLA-DRB3, HLA-G, HMBS, HMCES, HMGA1, HMGB1, HMGCL, HMGN2, HMOX2, HNF1A, HNRNPA2B1, HNRNPAB, HNRNPC, HNRNPD, HNRNPH3, HOXA10, HOXC6, HPRT1, HRC, HSBP1, HSD17B10, HSD17B12, HSD17B3, HSD17B8, HSD3B7, HSF2, HSP90AA1, HSPA14, HSPA1L, HSPA8, HSPA9, HSPB3, HSPB7, HSPB8, HTATSF1, HTR1A, HTRA2, IARS1, IDH2, IDH3A, IDH3B, IER3, IER3IP1, IFI27L2, IFI30, IFIT5, IFNA13, IFNAR1, IFNLR1, IFRD2, IFT22, IGBP1, IGDCC4, IGF2, IGFBP2, IGSF3, IKBKG, IKZF4, IL12RB1, IL12RB2, IL17RD, IL4, ILF2, ILRUN, IMMP2L, IMMT, IMP4, IMPA1, IMPA2, ING4, INHA, INIP, INMT, INPP1, INPP4B, INPP5A, INSIG2, INSL3, IPO11, IPO7, IRF2BPL, IRF6, ISCA2, ISLR, ISOC1, ITCH, ITGAE, ITGAV, ITGB1BP2, ITM2B, ITPR3, ITSN2, IVD, JAGN1, JAK2, JKAMP, JTB, JUNB, KANK2, KAT5, KAT6A, KAT7, KAT8, KATNA1, KBTBD4, KCMF1, KCNA4, KCNG4, KCNJ12, KCNJ16, KCNN2, KCTD12, KCTD15, KCTD2, KCTD9, KDELR2, KDM1A, KDM2A, KEAP1, KGD4, KIDINS220, KIF11, KIF1B, KIF22, KIF2A, KIF9, KIFBP, KLF11, KLHL12, KLHL24, KLHL7, KMT5B, KPNA4, KPNB1, KRIT1, KRR1, KRT8, KRT85, KRTCAP2, KSR1, LACTB, LAMP2, LAMTOR5, LANCL1, LANCL2, LAPTM4A, LAPTM4B, LARP4B, LARS2, LCAT, LCLAT1, LDB3, LDHA, LDHB, LDHD, LDLRAD4, LENG1, LGALS2, LGALSL, LGR6, LIAS, LIMS1, LMAN2, LMAN2L, LMBRD1, LMO7, LMOD3, LNX2, LPCAT3, LPL, LRPAP1, LRRC2, LRRN4, LSM10, LSM4, LSM7, LSM8, LTAP1, LTBP1, LTN1, LYAR, LYPLAL1, LYRM2, LYRM4, LZIC, MACROD1, MACROH2A1, MAD2L1BP, MAD2L2, MAF1, MAGED1, MAGEF1, MAGI1, MALSU1, MAMDC2, MANBA, MANF, MAOB, MAP1B, MAP1LC3B, MAP3K20, MAPK1, MAPK1IP1L, MAPK8IP3, MAPKAP1, MAPRE1, MAPRE2, MAPT, MARK1, MAS1, MAT2B, MB, MBD4, MBTPS2, MCCC2, MCEE, MCM3, MCM3AP, MCM4, MCUR1, MDH1, MDH2, MDN1, MECOM, MED25, MED27, MED31, MED4, METAP1, METTL13, METTL5, MFF, MFN2, MGME1, MGST3, MICOS13, MICU1, MIDEAS, MIEF2, MIGA2, MINPP1, MIPEP, MITF, MKI67, MKRN1, MKRN2, MLF1, MLIP, MLLT10, MLLT11, MLPH, MLX, MLYCD, MMADHC, MMD, MMP9, MNAT1, MOB1B, MOB4, MOCS2, MORC2, MORC3, MOSPD1, MPC1, MPDZ, MPG, MPHOSPH10, MPP7, MRC2, MRFAP1L1, MRGPRX4, MRPL1, MRPL10, MRPL11, MRPL12, MRPL13, MRPL14, MRPL16, MRPL17, MRPL18, MRPL19, MRPL21, MRPL23, MRPL24, MRPL27, MRPL28, MRPL3, MRPL30, MRPL32, MRPL33, MRPL34, MRPL35, MRPL37, MRPL38, MRPL39, MRPL4, MRPL40, MRPL46, MRPL47, MRPL50, MRPL51, MRPL54, MRPL57, MRPL9, MRPS10, MRPS11, MRPS12, MRPS14, MRPS15, MRPS16, MRPS17, MRPS18B, MRPS23, MRPS26, MRPS27, MRPS28, MRPS30, MRPS31, MRPS33, MRPS35, MRPS7, MRRF, MRS2, MRTO4, MSH2, MSRB1, MSRB2, MT1X, MT2A, MT3, MTCH2, MTCP1, MTDH, MTFR1, MTHFD1L, MTHFD2, MTIF2, MTMR4, MTOR, MTPN, MTRES1, MTREX, MTRF1, MTRR, MTSS1, MTUS2, MTX1, MTX2, MUC17, MYBPC3, MYG1, MYH7, MYH7B, MYL2, MYL4, MYL6, MYL6B, MYL7, MYO18B, MYO19, MYO1F, MYO9A, MYOM1, MYOM2, MYOZ2, MYPN, NAALAD2, NACA, NAGS, NANS, NAP1L4, NAPA, NAPG, NAPRT, NARS1, NASP, NAV2, NBEA, NCAM1, NCBP2, NCKAP1, NCOA4, NDFIP2, NDN, NDP, NDRG2, NDUFA11, NDUFA12, NDUFA13, NDUFA5, NDUFA6, NDUFA7, NDUFA9, NDUFAB1, NDUFAF1, NDUFAF4, NDUFAF7, NDUFB1, NDUFB11, NDUFB2, NDUFB4, NDUFB5, NDUFB8, NDUFB9, NDUFC1, NDUFC2, NDUFS1, NDUFS2, NDUFS3, NDUFS4, NDUFS5, NDUFS6, NDUFS7, NDUFS8, NDUFV1, NDUFV3, NECAB3, NEDD4L, NEDD8, NEK7, NELFE, NEMF, NENF, NEURL2, NFE2L1, NFIA, NFKB1, NFU1, NFYC, NGLY1, NHLRC1, NIBAN1, NIF3L1, NIFK, NIPSNAP1, NIPSNAP2, NIPSNAP3A, NIPSNAP3B, NISCH, NIT1, NKAPL, NKIRAS1, NKIRAS2, NKX3-1, NLGN1, NME2, NME3, NMNAT1, NMRK2, NNT, NOAZFP, NOB1, NOL3, NOL8, NOP10, NOP9, NOSIP, NPAS2, NPC2, NPEPPS, NPPB, NPR2, NPRL2, NPVF, NR0B2, NR1D2, NR2C1, NR3C1, NR3C2, NR6A1, NRBP1, NRDC, NRDE2, NREP, NRF1, NRG3, NSFL1C, NSL1, NT5C2, NT5C3A, NT5DC1, NUB1, NUBP1, NUDCD1, NUDT21, NUP107, NUP153, NUP160, NUP42, NUP43, NUP98, NXN, NXT1, NXT2, OAZ2, OCIAD1, ODC1, OGDH, ONECUT2, OPA1, OR10H2, ORC3, ORMDL2, OSER1, OSGEPL1, OSR1, OXA1L, OXCT1, P2RY13, PA2G4, PABPC4, PACRG, PACSIN3, PAFAH1B1, PAFAH1B2, PAICS, PAIP1, PAIP2, PALM2AKAP2, PALMD, PALS1, PANK1, PANK3, PAPOLA, PARG, PARK7, PARL, PATJ, PBX1, PBX3, PBX4, PCBD1, PCBD2, PCBP1, PCCA, PCCB, PCGF1, PCNP, PCNT, PDAP1, PDCD10, PDCD5, PDCD6IP, PDE4DIP, PDE6D, PDGFC, PDGFRB, PDGFRL, PDHA1, PDHB, PDIA3, PDIA6, PDK2, PDK4, PDLIM1, PDLIM3, PDLIM5, PDPN, PDSS2, PDXK, PDZD2, PDZK1IP1, PDZRN3, PEA15, PELO, PEX1, PEX10, PEX11B, PEX2, PEX3, PFDN1, PFDN2, PFKFB2, PFKM, PGAM1, PGAM2, PGK1, PGM1, PGR, PGRMC2, PHC1, PHF11, PHF20, PHF3, PHKA1, PHKB, PHKG1, PHKG2, PHLDA1, PHLDB1, PHPT1, PHYH, PI4K2A, PI4KB, PIBF1, PIGC, PIGF, PIGK, PIGM, PIGP, PIGS, PIGT, PIK3C2B, PIK3R1, PIN4, PIP4K2A, PIP5K1B, PISD, PITHD1, PJA1, PKIA, PKP2, PLA2G12A, PLA2G4B, PLA2G4C, PLAAT3, PLAAT4, PLCB4, PLCL1, PLCL2, PLEKHH1, PLGRKT, PLK2, PLN, PLP2, PLPBP, PLPP1, PLPP3, PLPP5, PLPP7, PMP22, PMPCA, PMPCB, POLA1, POLE4, POLR1B, POLR1E, POLR1H, POLR2E, POLR2G, POLR2I, POLR2K, POLR2L, POLR3C, POLR3K, POLRMT, POMP, POPDC1, POPDC2, POPDC3, POSTN, PPA2, PPARGC1A, PPHLN1, PPIA, PPIE, PPIF, PPIL1, PPM1A, PPP1CA, PPP1CC, PPP1R12B, PPP1R16A, PPP1R3A, PPP1R3C, PPP1R8, PPP2CB, PPP2R2A, PPP2R2D, PPP2R3C, PPP2R5A, PPP2R5C, PPP2R5E, PPP3CC, PPP5C, PPTC7, PQBP1, PRADC1, PRC1, PRDM13, PRDX1, PRDX2, PRDX3, PRDX4, PRDX5, PRDX6, PREP, PRKAA2, PRKAB1, PRKACG, PRKAG1, PRKAG2, PRKAG3, PRKAR1A, PRKRA, PRMT1, PRNP, PROM2, PRPF18, PRPF39, PRPF8, PRPSAP1, PRPSAP2, PRRG1, PRUNE1, PSAP, PSEN1, PSENEN, PSMA1, PSMA2, PSMA3, PSMA4, PSMA5, PSMA7, PSMB1, PSMB10, PSMB2, PSMB3, PSMB4, PSMB5, PSMB6, PSMC2, PSMC6, PSMD1, PSMD10, PSMD11, PSMD12, PSMD13, PSMD2, PSMD3, PSMD8, PSMD9, PSME1, PSME2, PSME3IP1, PSME4, PSMG1, PSMG2, PSPC1, PTDSS1, PTGDS, PTGR2, PTK7, PTP4A3, PTPN11, PTPN2, PTPN3, PTPRE, PTPRS, PTTG1IP, PUDP, PUS1, PUS3, PXMP2, PYGM, QDPR, QKI, RAB11B, RAB1A, RAB21, RAB29, RAB2A, RAB2B, RAB5IF, RAB9A, RAB9B, RABL2B, RABL3, RAC1, RAD1, RAD17, RAE1, RAF1, RAMP3, RAN, RAP1A, RAP1GDS1, RAPGEF6, RARA, RARS1, RASA1, RASAL2, RASGRP2, RASSF9, RBBP7, RBBP9, RBFOX1, RBKS, RBM15B, RBM18, RBM24, RBM3, RBM39, RBM4, RBM8A, RBMS1, RBMX, RBP7, RBPMS, RBX1, RCAN1, RCAN2, RCC1L, RCHY1, RDH14, RELA, RER1, RFC4, RFXANK, RGS2, RGS6, RHEB, RHOB, RHOBTB1, RHOBTB2, RHOC, RHOD, RHOT1, RIDA, RIOK2, RIT1, RMDN1, RMND1, RNASEH1, RNASEH2C, RNF103, RNF130, RNF14, RNF141, RNF146, RNF2, RNF5, ROMO1, ROR1, RPL13A, RPL14, RPL15, RPL17, RPL18, RPL19, RPL22, RPL23A, RPL26, RPL27, RPL27A, RPL36, RPL36A, RPL36AL, RPL37A, RPL39L, RPL3L, RPL8, RPLP2, RPN2, RPP14, RPP30, RPRD1A, RPS10, RPS11, RPS12, RPS15, RPS16, RPS19, RPS23, RPS24, RPS26, RPS27A, RPS27L, RPS3A, RPS5, RPS6KC1, RPS9, RRAGA, RRAGD, RRAS2, RRM2B, RRP15, RRP36, RRP8, RRS1, RSL24D1, RTCA, RTF2, RTN4IP1, RUVBL1, RWDD1, RWDD3, RXFP3, RXYLT1, RYK, RYR2, RYR3, S100A1, S100A4, S100A6, S100A9, SAMD4A, SAMM50, SAP18, SAP30, SAR1A, SARM1, SBDS, SBNO1, SCAMP1, SCAND3, SCAPER, SCARB2, SCCPDH, SCG5, SCHIP1, SCN1B, SCN4A, SCN5A, SCNN1B, SCO1, SCRN3, SCYL1, SDCBP, SDHA, SDHAF3, SDHAF4, SDHD, SDSL, SEC22A, SEC23IP, SEC61G, SEC62, SELENOO, SELENOP, SELP, SENP8, SEPHS1, SEPTIN7, SERBP1, SERF1A, SERINC3, SERP1, SERPINB1, SERPINB6, SESN1, SET, SETD4, SETD7, SETDB2, SFRP1, SFXN1, SGCB, SGCD, SGCG, SH2D1A, SH3BGR, SHISA4, SHMT2, SHPRH, SHROOM3, SIAH2, SIGLEC11, SIL1, SIPA1L2, SIRT3, SIX3, SKIC3, SKP1, SLBP, SLC12A2, SLC16A7, SLC19A2, SLC1A2, SLC20A2, SLC22A17, SLC25A11, SLC25A12, SLC25A20, SLC25A26, SLC25A29, SLC25A37, SLC25A4, SLC26A9, SLC27A6, SLC29A1, SLC2A12, SLC2A9, SLC30A1, SLC30A2, SLC35A4, SLC35F1, SLC35G5, SLC35H1, SLC38A1, SLC39A14, SLC3A1, SLC40A1, SLC41A1, SLC44A1, SLC49A4, SLC4A1AP, SLC4A2, SLC5A1, SLC8A1, SLCO3A1, SLIRP, SLMAP, SLU7, SLX9, SMAD2, SMAD5, SMAP1, SMC3, SMG5, SMG6, SMO, SMPX, SMS, SMYD1, SMYD2, SNAPC5, SNAPIN, SND1, SNRNP25, SNRNP40, SNRPA, SNRPB, SNRPB2, SNRPC, SNRPD1, SNRPN, SNTA1, SNW1, SNX12, SNX15, SNX3, SNX5, SNX9, SOCS2, SOD1, SOD2, SORBS1, SORBS2, SORD, SPAG7, SPATS2L, SPCS1, SPG21, SPIN2A, SPIRE1, SPMIP6, SPO11, SPPL3, SPR, SPTAN1, SPTBN1, SPTSSA, SQSTM1, SRI, SRP14, SRP54, SRP68, SRPK2, SRPRA, SRPX, SRSF10, SRSF11, SRSF3, SRSF4, SS18, SS18L2, SSBP1, SSBP2, SSPN, SSR3, SSR4, SSU72, ST13, ST3GAL1, ST6GAL1, ST7, ST8SIA5, STAMBP, STARD10, STARD3NL, STBD1, STK25, STK38L, STMN1, STRADB, STX11, STX7, STXBP3, SUCLA2, SUCLG1, SUN1, SUPT4H1, SURF1, SUZ12, SVIL, SYAP1, SYNCRIP, SYNDIG1, SYNGR2, SYNJ2BP, SYNM, SYNPO2, SYNPO2L, SYTL5, TACC2, TACR1, TADA1, TAF12, TAF7, TAGLN3, TANK, TAPBPL, TATDN1, TAX1BP3, TBC1D10A, TBC1D15, TBC1D7, TBC1D8, TBCC, TBL1XR1, TCAP, TCEA1, TCEA2, TCEA3, TCEAL2, TCP1, TDG, TDP2, TECR, TENM4, TESK1, TEX261, TFG, TGM2, TGOLN2, TGS1, THAP11, THAP4, THBS1, THEMIS2, THOC3, THOC7, THRAP3, THRB, TIAL1, TIMM10, TIMM10B, TIMM13, TIMM17A, TIMM21, TIMM23, TIMP1, TINF2, TIPARP, TJP2, TKTL1, TLN1, TM7SF2, TM9SF1, TMA7, TMBIM4, TMED1, TMED10, TMED4, TMED7, TMED9, TMEM120A, TMEM126B, TMEM131, TMEM138, TMEM14B, TMEM17, TMEM185B, TMEM205, TMEM234, TMEM242, TMEM245, TMEM258, TMEM37, TMEM47, TMEM50B, TMEM59, TMEM63A, TMEM74B, TMEM97, TMEM9B, TMF1, TMLHE, TMOD1, TMSB4X, TMTC1, TNFAIP8, TNFRSF12A, TNFRSF9, TNNC1, TNNC2, TNNI3, TNNI3K, TNPO3, TNS1, TOB2, TOLLIP, TOMM20, TOMM7, TOX4, TP53INP2, TPGS2, TPI1, TPM1, TPM2, TPRA1, TPRKB, TPST2, TPT1, TRA2A, TRAF2, TRAF3IP2, TRAFD1, TRAK1, TRAP1, TRAPPC4, TRAPPC5, TRIAP1, TRIM26, TRIM32, TRIM54, TRIM63, TRIP11, TRMT6, TRPV1, TRUB2, TSC22D1, TSEN15, TSEN34, TSFM, TSG101, TSNAX, TSPAN3, TSPOAP1, TSR2, TST, TTC14, TTC17, TTF1, TTL, TTN, TUBA4B, TUBA8, TUBB1, TUBD1, TUBGCP2, TUSC3, TVP23B, TXNDC12, TXNDC17, TXNL1, UBA5, UBAC2, UBAP1, UBB, UBC, UBE2D1, UBE2D3, UBE2E3, UBE2H, UBE2I, UBE2N, UBE2R2, UBE2T, UBE3A, UBFD1, UBL3, UBL5, UBL7, UBR1, UBXN2A, UCHL3, UEVLD, UFL1, UMPS, UNC45B, UNC50, UQCC1, UQCR10, UQCR11, UQCRB, UQCRC2, UQCRFS1, URI1, UROD, UROS, USF1, USP10, USP13, USP25, USP28, USP47, USP9X, UTP11, UTP18, UTP3, UTP4, UXS1, UXT, VAMP3, VAMP4, VAPA, VBP1, VDAC1, VEGFB, VIPAS39, VKORC1, VLDLR, VPS13D, VPS26A, VPS26C, VPS28, VPS29, VPS35, VPS36, VSIG4, VSNL1, VSX1, VTA1, VTI1B, VWA8, WARS2, WASHC3, WDFY3, WDR12, WDR26, WDR3, WDR35, WDR46, WDR62, WDR77, WEE1, WFDC12, WSB2, WTAP, WWP1, WWP2, XAGE3, XBP1, XIRP1, XPNPEP1, XPO1, XPO5, XPOT, XPR1, XRCC6, YEATS4, YIPF3, YIPF5, YKT6, YPEL5, YTHDF2, YWHAQ, YY1, ZAN, ZBTB10, ZBTB11, ZBTB16, ZC3H15, ZDHHC16, ZDHHC3, ZDHHC4, ZFAND5, ZFP91, ZFYVE1, ZFYVE21, ZMYM5, ZMYND12, ZNF106, ZNF112, ZNF184, ZNF189, ZNF207, ZNF222, ZNF226, ZNF24, ZNF25, ZNF304, ZNF426, ZNF44, ZNF45, ZNF496, ZNF500, ZNF547, ZNF556, ZNF571, ZNF576, ZNF583, ZNF585A, ZNF639, ZNF770, ZNHIT1, ZW10, ZZZ3

Column: Datasheet1.xlsx-Sheet1-gene_name
Genes (875): AAK1, AASDH, AASDHPPT, AATF, ABCB7, ABCE1, ABHD5, ACAA2, ACADM, ACAT1, ACE2, ACKR3, ACO1, ACOT13, ACSL1, ACTA1, ADA2, ADAMTS19, ADAMTS6, ADH1B, ADH5, ADH7, ADI1, ADIPOR1, AGK, AGL, AICDA, AIMP1, AK2, AK3, AK9, AKAP6, AKR1B1, ALDH3A2, ALG8, ALYREF, ANAPC13, ANAPC16, ANKRD1, ANKRD18A, ANO5, ANXA1, ANXA3, ANXA7, AP3S2, AP5M1, APEX1, API5, APOBEC2, APOO, APOOL, ARGLU1, ARHGEF37, ARHGEF6, ARL6IP5, ARLN, ARRDC3, ART3, ART5, ARV1, ASB11, ASB12, ASB14, ASB15, ASB5, ASB8, ASF1A, ASIC3, ATP1A2, ATP5F1B, ATP5ME, ATP5MG, ATP5PB, ATP6V0D1, ATP6V0E1, ATP6V1C1, ATP6V1D, AZI2, B3GALT2, BARHL1, BBS10, BLTP1, BLZF1, BMAL1, BMPR2, BNIP3, BRCC3, BRK1, BTF3L4, C10orf71, C11orf71, C1GALT1, C9, CACNA2D1, CALCA, CALCRL, CALU, CAPN6, CASQ2, CATSPERT, CCDC59, CCDC93, CCK, CCN1, CCNG1, CCNL2, CCNQ, CCPG1, CCSER2, CCT6A, CD274, CD300E, CD47, CDH13, CDIN1, CDK4, CDK5RAP3, CENPQ, CEP20, CFAP418, CFAP61, CFAP68, CHKA, CHMP2A, CHORDC1, CHPT1, CHRM3, CIART, CISD1, CLDN12, CLEC1B, CLEC2D, CLEC3B, CLEC4C, CLIP4, CLU, CMC2, CNIH4, CNOT7, CNTN1, COG5, COL1A1, COL23A1, COMMD6, COPS2, COPS3, COPZ1, COQ10A, COX16, COX5B, COX8A, CPB2, CPLX1, CPNE3, CPNE4, CPSF3, CREBL2, CREBRF, CREG1, CRIP3, CRIPT, CRYM, CRYZ, CSE1L, CSH1, CSNK1A1L, CSNK2A1, CTSD, CX3CR1, CXADR, CXCL1, CXCL10, CYP1B1, CYP4F2, CYSLTR2, DAZAP2, DBT, DCAKD, DCTN3, DDX1, DDX52, DEFA4, DENND11, DEPP1, DERL1, DHCR24, DHX32, DIPK1A, DLK2, DNAAF2, DNAJA4, DNAJB4, DNAJC10, DNAJC13, DNAJC5G, DND1, DOK5, DPH6, DPM1, DPP8, DRC8, DRG1, DSC2, DSC3, DSG2, DTNA, DTWD1, DUSP1, DYNC1LI1, EBAG9, ECH1, ECHDC1, EDNRB, EEF1AKMT1, EFHD1, EFNB3, EI24, EIF2A, EIF2AK2, EIF3A, EIF4A1, EIF5, EIF5A, ELOA2, ELP5, EMC4, ENTPD1, EOGT, EPC2, EPM2A, ERAL1, ERBIN, ERG28, ERGIC2, ETFDH, ETFRF1, EVA1A, EVI2B, EXOG, F2R, FAHD1, FAM107A, FAM174A, FAM177A1, FAM180A, FAM181B, FAM204A, FAM241B, FAM91A1, FAXDC2, FBN2, FBXL5, FBXO3, FBXO32, FBXO39, FCER1G, FCHO2, FCN2, FCRL4, FDFT1, FHL1, FITM1, FNTA, FOS, FOSB, FOXD4L3, FOXE1, FOXN3, FPR3, FTO, FXN, FXYD7, G6PC3, GABARAP, GABARAPL1, GALC, GALNT1, GASK1B, GBP4, GFPT1, GHITM, GJA5, GLIPR1, GMPR, GNPDA2, GNPTAB, GOLGA8A, GOLGA8B, GOLPH3, GON7, GORASP2, GOT1, GP5, GPAA1, GPN3, GPNMB, GPR119, GPR137B, GPR151, GPR21, GPR22, GPR34, GPR52, GPX3, GPX8, GRAMD2B, GREM1, GRM1, GRPEL2, GSTM2, GSTM4, GTF2H5, GTPBP10, GYPB, GYS1, H2BC12, H2BC21, H3C3, HBB, HBD, HBP1, HBS1L, HCCS, HERPUD1, HHATL, HINT1, HLA-DMA, HLA-DMB, HLA-DPA1, HLA-DPB1, HLA-DRA, HNRNPA1, HNRNPH1, HNRNPH2, HPF1, HSD17B12, HSD17B3, HSDL2, HSPA4L, HSPB1, HSPD1, HTR1D, IBTK, IDE, IDH3A, IFI30, IFNA7, IGF2, IKZF5, IL13RA1, IMPA1, INPP4B, INTS12, IPO11, IPO7, IRX2, ISCU, ITGA6, ITLN1, JUNB, KCNIP2, KCTD8, KDM6B, KIAA1549L, KIFBP, KLHDC8A, KLHDC8B, KLHL31, KLHL41, KRT6A, KRTAP10-7, KRTAP13-3, KRTAP20-4, KRTAP9-4, LACTB2, LAMTOR2, LAMTOR3, LANCL1, LCE1D, LCE1E, LCE2D, LCLAT1, LDHA, LEPR, LGALS8, LGMN, LIN9, LMAN1, LMBR1, LMBRD1, LMOD3, LPCAT3, LRFN4, LRP1, LRRC18, LRRC39, LRRC3B, LRRC49, LSM3, LSM5, LTAP1, LUC7L, LUC7L3, LYN, LYPLA1, LYPLA2, LYZ, MAGEA8, MANEA, MAOA, MAOB, MAP3K20, MAPDA, MAPK9, MAPRE2, MARCHF3, MARCHF5, MASP1, MBIP, MBOAT7, MCCC2, MCM8, ME1, ME2, MED1, METAP1, METTL15, MFAP3, MFSD1, MGAT4A, MGST3, MIMS1, MLLT11, MLX, MMD, MMGT1, MMP16, MMUT, MOCS2, MORN2, MOSPD1, MPC1, MPC2, MPP3, MPV17, MPZL2, MRGPRX4, MRPL30, MRPL34, MRPL39, MRPL44, MRPL45, MRPL46, MRPL51, MRPL53, MRPS14, MRPS17, MS4A8, MSMO1, MSRB2, MT-ND6, MTMR2, MYL12A, MYL6, MYOF, MYPN, NAA38, NAGK, NARS1, NARS2, NATD1, NBN, NCEH1, NCSTN, NDUFA12, NDUFA13, NDUFA2, NDUFA5, NDUFA6, NDUFAF1, NDUFAF3, NDUFB5, NDUFC2, NDUFS6, NEDD1, NEK7, NEXN, NFE2L2, NFYC, NIPA2, NIPAL2, NIPSNAP2, NIPSNAP3B, NIT2, NLGN1, NOP16, NOP53, NPEPPS, NPNT, NPPA, NPR3, NR1D2, NR4A1, NR4A3, NRAP, NUP43, NXF2, OAZ1, OMD, OR10G8, OR10H1, OR10H2, OR10Z1, OR13C8, OR1D5, OR1L8, OR1Q1, OR2D3, OR2J3, OR2L2, OR2L3, OR2L8, OR2V2, OR4C3, OR4C6, OR4K13, OR4L1, OR4N4, OR51F2, OR51V1, OR52W1, OR56A1, OR5D14, OR5L1, OR6A2, OR6B1, OR6X1, OR7A17, OR8B8, OR8H1, OR9G1, OXA1L, OXCT1, OXNAD1, PABPN1, PACRG, PALMD, PAPOLA, PBLD, PCDHB11, PCDHB14, PCID2, PCMT1, PCMTD1, PCNX4, PCP4, PCYOX1, PDHX, PDK1, PDK3, PDK4, PDP1, PDSS1, PDZK1, PEBP4, PEG3, PEMT, PEX12, PEX19, PEX2, PFDN1, PFDN5, PFKFB2, PGAP2, PGRMC2, PHC1, PHF7, PHYH, PIERCE1, PIGK, PIGT, PIGU, PIGY, PIK3CA, PIK3IP1, PIK3R1, PKIA, PLA2G15, PLEKHA7, PLP1, PLPP1, PLRG1, PMPCB, PNPO, POLDIP2, POLE4, POLR2B, POMP, POP4, POPDC1, POPDC3, POSTN, PPIL3, PPME1, PPP1CB, PPP1CC, PPP1R1A, PPP1R3A, PPP2CA, PPP2R3C, PPP6C, PPT1, PRAMEF1, PRDX3, PRDX6, PREPL, PRICKLE4, PRKAA2, PRKAB2, PRKACB, PRKCH, PROK2, PRORP, PRR16, PRR18, PRSS35, PRUNE1, PSEN1, PSG7, PSMA1, PSMA2, PSMA3, PSMA4, PSMB5, PSMC4, PSMC5, PSMD10, PSME1, PSMG2, PTN, PTTG2, PYROXD1, QTMAN, RAB10, RAB11FIP3, RAB14, RAB18, RAB30, RAB3IP, RAB7A, RABGGTB, RAD51C, RAMP2, RAP1A, RAVER2, RB1, RBM7, RBM8A, RBMXL2, RBP1, RCN1, REEP5, RFXAP, RHEB, RIMOC1, RIOK2, RNASEK, RNF103, RNF14, RNF146, RNF185, RNF207, RPF1, RPL30, RPL5, RPP38, RPS19BP1, RPS20, RPS27L, RPS29, RRAGD, RRAS, RRM2B, RSL1D1, RSRC1, RSRP1, RTN4, RWDD2B, RXRG, S1PR1, SAMM50, SC5D, SCRN3, SCYL2, SDHAF3, SDHC, SDHD, SEC61A2, SEC61G, SELENOP, SELL, SEPTIN10, SERINC3, SERTAD3, SET, SFR1, SGCB, SGCD, SGCG, SGMS2, SH3PXD2A, SIKE1, SIRAL1, SKA2, SLC18A3, SLC19A2, SLC25A12, SLC25A20, SLC25A33, SLC25A40, SLC25A46, SLC27A2, SLC2A12, SLC31A1, SLC38A1, SLC39A7, SLC46A3, SLC47A1, SLC49A4, SLC4A4, SLC5A1, SLC71A1, SLMAP, SLU7, SMU1, SNAP29, SNAP91, SNAPC3, SNRNP70, SNRPF, SNX2, SOCS3, SORBS2, SORT1, SOST, SPATA22, SPDL1, SPIN1, SPRYD4, SRPRA, SRR, SRSF5, SSBP3, SSR3, ST3GAL6, ST6GAL1, ST8SIA2, STAG2, STARD7, STX11, STX16, STYX, SUCLG2, SUMO2, SUMO4, SUPT4H1, SUPV3L1, SVBP, SYNJ2BP, SYP, TAC4, TAF7, TAF9, TAF9B, TAS2R13, TAS2R14, TAS2R19, TAS2R20, TAS2R3, TAS2R31, TAS2R46, TAS2R50, TAS2R9, TBC1D21, TBX10, TCAIM, TCIM, TCP1, TCP11L2, TDRD6, TECRL, TENT2, TFF3, TIMCC, TIMM22, TIMMDC1, TLK1, TLR3, TM9SF2, TM9SF3, TMED10, TMEM140, TMEM143, TMEM144, TMEM14B, TMEM14C, TMEM161B, TMEM182, TMEM184C, TMEM245, TMEM254, TMEM9B, TMSB4X, TNFSF10, TOM1L2, TOMM20, TPMT, TPP1, TRA2A, TRAPPC6B, TRMT1L, TSFM, TSLIG3A, TSNAX, TSPAN7, TTC14, TUBA4A, TXNDC12, TXNL4B, TYRP1, UBE2A, UBE2D3, UBE2G1, UBE2W, UBLCP1, UBR1, UFC1, ULBP2, UQCRB, USP10, UTP4, VAMP2, VASH2, VN1R2, VPS25, VPS26C, VSNL1, VTA1, VTN, WASHC5, WFDC11, WNK1, XIRP2, YBX3, YME1L1, YTHDF3, YWHAB, ZBTB33, ZDHHC13, ZFP3, ZNF234, ZNF277, ZNF28, ZNF324B, ZNF382, ZNF428, ZNF517, ZNF525, ZNF587, ZNF615, ZNF675, ZNRD2, ZRANB1, ZSCAN26, ZSWIM1
